Paper: PMC7603297
Gene lists read by software from the paper's tables and supplementary files (Rummagene). Names were converted to human gene symbols, whatever the organism studied; row order is not kept.

Column: CTM2-10-e225-s006.xlsx-Sheet1-Unnamed_1
Caption: tableS4  Click here for additional data file
Genes (43): GZMB, KIR3DL1, CD3E, CD163, MS4A4A, STAT5B, CD79A, FOXP3, CCL2, LAG3, CD3D, STAT5A, HLA-DPA1, HLA-DPB1, STAT4, KIR2DS4, CCR8, IL17A, CTLA4, KIR3DL3, HLA-DRA, CD8B, BCL6, KIR2DL4, CD2, HLA-DQB1, CD19, GATA3, CD8A, STAT6, STAT1, IL13, VSIG4, CCR7, IRF5, IL21, CD68, KIR3DL2, KIR2DL3, STAT3, KIR2DL1, CD86, IL10

Column: CTM2-10-e225-s004.xlsx-Sheet1-Table_S2_24_key_genes_associated_with_poor_prognosis_in_CRC
Caption: tableS2  Click here for additional data file
Genes (24): CAVIN1, OLFML2B, NPR1, FBLN5, CCM2L, ADAM12, BGN, COL8A1, GPRASP1, CCDC80, ARHGEF25, SPARC, FEZ1, NOX4, MFAP4, P4HA3, FAP, MGP, CACNA2D1, BHMT2, CAND2, MMP14, INHBA, CTHRC1

Column: CTM2-10-e225-s003.xlsx-Sheet1-Unnamed_1
Caption: tableS1  Click here for additional data file
Genes (128): GPRASP1, FAM13C, SYT11, ITGB3, PLN, ADAMTS1, DACT3, SLC8A1, HAND2, MYOM1, AGTR1, HSPB8, CCM2L, MEIS1, ITPR1, ACKR1, PLA2G5, ITIH5, A2M, CSRP1, MSRB3, RNF180, PDE2A, KANK2, PREX2, FXYD6, MYCT1, NEGR1, MAP1A, NPR1, SYNC, DDR2, SCN4B, ACTA2, LIFR, TSPYL5, DNAJB5, AMOTL1, CLIP3, PALLD, FGF10, NEXN, POPDC1, ADAMTSL3, JAM3, TNS1, ITGA7, FAM110B, S1PR1, ABCA8, CLIP4, IRAG1, C1QTNF7, BNC2, PDE1A, FBXL7, CALD1, FEZ1, ENOX1, MYL9, ARHGEF25, ZEB1, BEND5, LRCH2, BHMT2, MFAP4, JPH2, ANGPTL1, RBPMS2, MGP, RASL12, SHE, SLC9A9, RUNX1T1, ASB2, COL14A1, MRGPRF, MAP6, C14orf132, ANK2, PEG3, CNTNAP1, RGMA, LMOD1, METTL24, SPARCL1, DAAM2, MAB21L2, CAND2, TMEM200B, SPEG, RBMS3, TSHZ3, SETBP1, RNF150, FERMT2, TEK, SLIT2, SHISAL1, SPART, FHL1, LYVE1, KCNMB1, MAP1B, ANKRD35, CACNA2D1, GLI3, ANGPTL7, NAP1L3, AOC3, JAM2, MPDZ, FBLN5, NIBAN1, DZIP1, BOC, PDLIM3, HSD17B6, MYLK, PRDM6, ADAM33, TAGLN, FGF7, MAMDC2, ATP2B4, DNAAF9, CNN1, CNRIP1

Column: CTM2-10-e225-s003.xlsx-Sheet1-Unnamed_4
Caption: tableS1  Click here for additional data file
Genes (47): FAP, OLFML1, TENM4, ZEB2, EHD2, COLEC12, INHBA, EFS, ZNF469, COL1A1, ADAM12, MAF, COL1A2, SULF1, COL8A1, MMP14, COL3A1, LRRC15, CCDC80, COL10A1, CTHRC1, SPARC, PLPP4, GAS7, SSC5D, COL5A2, THY1, P4HA3, ITGA11, PCDH7, CCN4, NOX4, CYS1, CFH, COL12A1, COL5A1, VCAN, PRRX1, BGN, THBS2, CAVIN1, CLMP, ADAMTS12, DCN, VSTM4, OLFML2B, PDPN

Column: CTM2-10-e225-s003.xlsx-Sheet1-Unnamed_7
Caption: tableS1  Click here for additional data file
Genes (9): PLK4, NCAPG, NCAPH, TTK, BUB1B, BUB1, KIF23, MCM10, CHEK1
